Paper: PMC6021769
Gene lists read by software from the paper's tables and supplementary files (Rummagene). Names were converted to human gene symbols, whatever the organism studied; row order is not kept.

Column: WJG-24-2605.nxml--Catelogy
Caption: MDEGs were analyzed by STRING. Ultimately, 26**4**  Hub genes for hypomethylated, highly expressed genes ranked in cytoHubbaRadialityCDKN3PRKDCCDC45PTTG1MCM10BRCA1PI3AURKBMCM2DTL
Genes (10): RACGAP1 MCC AURKB RRM2 MCM2 MCM10 CDKN3 DTL CDC20 MKI67

Column: WJG-24-2605.nxml--Rank_methods_in_cytoHubba; WJG-24-2605.nxml--Unnamed_2; WJG-24-2605.nxml--Unnamed_3
Caption: MDEGs were analyzed by STRING. Ultimately, 26**4**  Hub genes for hypomethylated, highly expressed genes ranked in cytoHubbaRadialityCDKN3PRKDCCDC45PTTG1MCM10BRCA1PI3AURKBMCM2DTL
Genes (10): RACGAP1 AURKB CDKN3 MCM10 CDC45 MCM2 CDC20 DTL RRM2 PTTG1

Column: WJG-24-2605.nxml--Unnamed_4
Caption: MDEGs were analyzed by STRING. Ultimately, 26**4**  Hub genes for hypomethylated, highly expressed genes ranked in cytoHubbaRadialityCDKN3PRKDCCDC45PTTG1MCM10BRCA1PI3AURKBMCM2DTL
Genes (9): RRM2 DTL MCM10 RACGAP1 CDC20 CDC45 PTTG1 AURKB MCM2

Column: WJG-24-2605.nxml--Unnamed_5
Caption: MDEGs were analyzed by STRING. Ultimately, 26**4**  Hub genes for hypomethylated, highly expressed genes ranked in cytoHubbaRadialityCDKN3PRKDCCDC45PTTG1MCM10BRCA1PI3AURKBMCM2DTL
Genes (10): PRKDC BRCA1 PI3 PTTG1 MCM2 AURKB CDC45 DTL CDKN3 MCM10
